Paper: PMC9072632
Gene lists read by software from the paper's tables and supplementary files (Rummagene). Names were converted to human gene symbols, whatever the organism studied; row order is not kept.

Column: Table_1.xlsx-Table_S1-Gene
Caption: Click here for additional data file
Genes (653): GREM2, MAPK7, SIGLEC7, CFL1, LRP1, LRRC32, ITK, RUBCN, HS2ST1, ABAT, CD200, MARCO, CD48, BTN3A2, CDA, CDC25C, TNIP2, PTRH2, ABTB1, FOXP3, BACH2, CSE1L, ASGR1, IGSF6, CDH2, DGKH, CCL3L1, RNASE2, KDM4C, CD96, DLEU7, CD86, GZMK, ALOX15, CALD1, KIR2DL1, AHSA1, HUNK, KIR2DS5, B3GAT1, MGAM, C1QB, MS4A6A, EMP1, KRT86, DRC2, RNF125, EXO1, HSD11B1, ANXA5, IL5RA, TMED2, ATP6V1B2, IL2RB, NOTCH3, TACSTD2, CHST15, BCL2, PKD2L2, CD1D, IGF1, CYBB, TCL1A, CRTC3, MRC1, MPL, GNG7, SEC14L1, KIR2DL3, ACADM, SPP1, HLA-DQA1, HRH1, DAPK2, ST8SIA4, B3GALT2, CSF1R, CHST12, LMNB1, ITIH2, RETNLB, BLK, P2RY14, TNFRSF6B, CNR1, GABARAP, RNF141, SELL, CTSG, TAGAP, DOC2B, CMA1, FUCA1, GFPT2, KIRREL3, GPSM3, ITGA2B, SKAP1, IKZF1, DYNLL1, CDC7, CFHR3, CCL13, PTGIR, SIGLEC10, AKT3, CLEC7A, MMP25, CDC5L, EGR3, BST1, MS4A1, ASB2, HELLS, AXL, TRAT1, CTSS, SP100, RBMS3, C1orf162, THUMPD2, TIMM13, PDE4B, NRP2, AHCYL1, NME8, EIF1, BCL2L1, CREB5, PNOC, ATP6V1A, FABP1, SPCS3, ASGR2, GNAI1, FSTL1, TREML4, NPL, CASP5, FZR1, BCL11B, GPX1, ARL1, AMPD2, CNPY4, HAVCR1, CFP, FASLG, MOCOS, NCF1, MICB, IL21R, TSLP, FOSL1, CD109, TEX264, TNFRSF10C, SIGLEC8, ALDH9A1, IL17RC, CXCL1, RHOA, SELE, CPM, RNASE3, CEACAM8, AIF1, NCR1, VCAM1, CNPY3, FCGR2A, DUSP6, GPR137B, ACP5, LTC4S, HEY1, DEPDC5, FCRL2, FCGR2C, LCORL, CD101, GRB2, MFAP3L, C1orf54, RPS24, ITGAL, IL12A, ZAP70, THBD, CD40, CSTB, RAB1A, ILDR1, IL17RE, PTGES2, LCK, IL10RB, SH3KBP1, TNFSF14, IL23A, PROK2, YBX2, ESCO2, CD300LB, HK3, FPR2, CCL4, NAA16, NCR2, WNT5B, TMBIM6, SAMSN1, ZCCHC2, CCL26, DAB2, GATA2, PDCD6, FUT4, CRTC2, CD209, PNPLA6, MICA, ENC1, MMP15, TXNIP, DAZAP2, RAB38, DACH1, RYR1, EIF4A1, FPR1, COL4A4, CLEC4A, CLEC9A, FZD2, AMT, IARS1, KIR2DS2, IL17RA, DBNL, HS3ST1, IGF2, FRMD4A, ISM2, CD47, NUF2, BTN2A2, CD22, MSRB1, S100A4, MAK, CD4, BRIP1, GPRC5C, FCRL5, PSAP, PSMC4, P2RX5, ERBB3, CD180, XPO6, SPIB, BCL6, RALB, FCRL3, KLRF1, RPS7, DAPK1, VNN1, PHLDA1, CD207, CCL20, ABCA1, DPYD, CLEC5A, MAN1B1, FCAR, PQBP1, GIPR, CHRM3, UPP1, KLHL21, ITGA4, SLC7A7, HDAC9, ATP5MG, BBS12, LIPA, NOS2, CYP27B1, MBP, CCNB1, BASP1, C2CD4B, ADAMTS3, GAB3, CD7, CAPZA1, TOGARAM2, SLC18A2, FOSB, TIGIT, LILRA5, CPA3, CDH3, BIRC3, MMD, NRP1, CD36, RGS16, CD72, CSNK2A2, IL18BP, CLEC10A, IGFBP5, S100A9, FERMT3, HTR2B, SIGLEC5, PRSS23, GASK1B, CA2, ABCB1, GPR65, GPR183, HLA-E, CRYBB1, KRT80, CYP27A1, DYRK2, TRAF1, DLL4, MC5R, CR2, SLC35B3, BIRC5, GNLY, PDCD1, TYRO3, FBXO30, MDH1, CCL23, SYNM, PDE6C, CD8A, PSAT1, DUSP2, ELMOD3, CD302, CETN3, CTBS, TLR8, ST3GAL6, PIK3IP1, NR4A3, ACTR3, CD300LF, ADGRE3, EMP3, UBD, PRC1, CD84, TREM2, IRF1, NUCB2, CENPF, GZMH, L1CAM, SLC25A37, DUSP14, S100A8, LGALS1, ABCD1, PLA2G4A, NCAM1, RDX, HIVEP2, RAE1, CCT6B, CLTB, INPP5F, LAMP3, CD83, CD3G, KLHL7, CD70, RETREG1, RAET1E, ATP5F1A, COX7A2L, SLA, AHCYL2, S100A12, CDK5, LGMN, DNAJC12, UPK3A, ITGA9, F11R, FCGR2B, LAMC1, RRAGD, IL26, KIR2DL2, RTKN2, PDIA4, OSBPL1A, BST2, PILRA, IL17A, RGS1, B3GALNT1, ADGRE1, C5orf15, PLAU, FCGR3A, CXCR2, INKA2, RCSD1, TBX21, PELO, LST1, RAB27B, CCR2, GBP3, CSF3R, TREM1, LILRB5, KRT23, MYL6B, CSRP2, HSPB6, STEAP4, FTL, MICAL3, NIBAN3, GPR18, F12, GZMA, HNMT, CREB3L4, CAMTA1, ADAMTS12, VNN2, COL23A1, ADA2, UBASH3A, EVI5, FGF18, IFT80, HOXA1, ENG, CCNA1, CD59, ITGAM, CLEC1A, CCL1, ATIC, CSTA, CD151, NKG7, ITGB4, ARHGAP15, SAV1, CD6, GPR25, KIR2DS4, CD53, SLAMF9, CD52, CD27, GMPR, FADD, CD68, DDX55, ETS1, C5AR2, ALCAM, HSPA6, METTL21A, PDCD1LG2, CD33, TRAF3IP2, MAGED1, DDX17, CTSZ, CCDC88A, BTNL8, SH2D6, CXCR1, DLC1, SIGLEC9, GEMIN6, C1QC, RPS9, ANK1, KIR3DL2, CCL14, CSF1, ENTPD5, TNFRSF1A, CD19, STAC, CCR9, OGT, CNR2, TMPRSS3, RRP12, CXCR6, CSF2, CCL3L3, SIT1, GLS2, FFAR2, CARD8, ADAM8, KLRG1, SDCBP, C2CD4A, LDB3, FCRLA, CCL5, SNURF, TREML1, P2RY10, PTGER2, ICAM2, CAPG, ICAM3, HDC, DPP4, MS4A2, HVCN1, CLIC2, CLEC4C, PDPN, FABP5, ADAM28, GSTA4, CD79B, IRAG2, FES, CLEC17A, KIR2DS1, ALDH1A2, CSF2RA, COL5A3, CDK5R1, CCL18, SLC15A3, AKNA, CEBPA, DCAF12, PTGS2, KIR3DL1, CD37, CD2, ALDH3A2, GPR27, ANKRD22, MINPP1, LRRC42, KNTC1, IL17F, SERTAD2, IL17C, CBX6, DHFR, PTGDR2, MMP12, SLC6A4, CCR7, PORCN, MPZL1, IDH3A, TNFAIP2, PRDX1, SELP, GPT2, SMCO4, IVNS1ABP, GATA3, CEACAM3, FCN1, LAIR2, AIM2, APOBEC3A, LAMP2, STAB1, CLIC3, C1GALT1C1, FRAT2, FURIN, CTSD, MLST8, IL3RA, FST, HAL, CCL21, LONRF3, NFATC2IP, ACTG1, HDGFL2, PLEK, CD14, GRIN1, CREB1, SIRPA, IL32, MARCKSL1, KLRC1, HLA-DQA2, CXCR4, CTPS1, ATP5F1B, RPL37A, METRNL, FUT5, IL4R, FCGR1A, CYRIA, HLA-DOB, PARVG, KANK2, ZEB2, FGF2, DAB1, CDHR1, CRTAM, HIGD1A, SRA1, EXOC6, KIF11, ADRM1, CD3D, MNDA, CD3E, CD38, AQP9, AKR7A3, HSPA4, DAXX, ARHGAP25, PHRF1, GATM, FCRL1, STAP1, CYTH1, CD69, FN1, EIF3M, OFD1, TNFRSF17

Column: Table_1.xlsx-Table_S5-Top_100_response-related_gene
Caption: Click here for additional data file
Genes (100): APOE, ANPEP, IL1A, ETS1, FN1, LILRB1, TLR4, PLEK, STX11, AIF1, TREM1, HCK, P2RX7, IL2RA, S100A8, BATF, CLEC7A, SERPINE2, S100A9, SOCS3, SAMSN1, NAMPT, TLR2, SERPINE1, IL6, CFP, IRAK3, CXCL5, ITGAX, RIPK2, SAMHD1, FCER1G, TLR1, RGS1, CCN1, TNFSF13B, MS4A4A, IL24, TFPI2, MMP7, PLAU, AKAP9, MMP12, CD48, TYROBP, HMGCS2, CXCL1, IL1B, CLEC4A, CLEC4E, CSF3R, MMP1, PTGS2, CCL4, WNT5A, AQP9, CXCL6, NCF2, IL1RN, ANXA1, FGR, CD69, MNDA, BCL2A1, CXCR2, GBP5, HSD11B1, ACP5, IFITM2, TLR8, CD55, SLC15A3, CSF2RA, PIK3R5, IFI16, LILRB2, CYP2B6, IFITM3, FPR2, LCP2, CEBPB, PROK2, CLEC12A, RGS18, P2RY13, ICAM1, MMP3, S100A12, PIK3AP1, IL7R, BST2, SRGN, IGSF6, PPARGC1A, KLF2, MMP10, TNFAIP6, MAP3K8, LOX, FPR3

Column: Table_1.xlsx-Table_S6-Representive_gene
Caption: Click here for additional data file
Genes (267): CYP2C8, CYRIA, HCK, MYO1A, TCN1, S100A8, TRPM6, SLC3A1, BASP1, WNT5A, CYP2C18, CDKN2B, MGAM, SLC2A2, GBP5, S100A9, CXCL9, LEAP2, LAMP3, MMP7, CYP3A5, DEPDC7, NTS, CCR1, GZMB, TAGAP, TREM1, MMP3, MMP12, PBLD, IGSF6, MEP1B, HSD3B1, ZG16, CCL18, FAM151A, CCL4, STX11, CALHM6, ARG2, PTGR1, SLC35G1, SLC5A9, MMP1, TM4SF4, SLC23A1, IL1RN, CD14, DDC, CPO, IDO1, SELL, SOD2, SLC26A2, IFITM2, KHK, CYP2C9, CXCL13, PLA2G12B, PI3, S100A12, FMO5, ABCG5, PLEK, IRAK3, ASPA, SLC5A11, CMTM2, KCNJ13, CXCR2, IL13RA2, NR4A3, APOA1, TRHDE, HNF4G, REEP6, FCGR2A, EGR3, CXCL6, FOXQ1, SLC22A5, SULT2A1, RNF128, SLC6A4, CXCL1, CHI3L1, SCIN, FCN1, CD55, SAMSN1, FAP, GDA, EPHX2, SUSD2, CHP2, ACSL4, ITGB2, G0S2, G6PC1, MTTP, SOWAHA, LRRK2, ENPP3, ABCC2, ABCG2, DUOX2, SLC23A3, C17orf78, TREH, SLC13A2, AMN, ENTPD5, SLC13A1, SELE, TM4SF5, CXCL5, UGT2A3, IL1A, FPR1, PFKFB3, ACOX2, CDHR2, SLC7A11, LCT, A1CF, EDN3, TMEM37, IL1B, MEP1A, EPB41L4B, TNFSF13B, LGALS2, WARS1, IL24, RBP2, HHLA2, ACSL1, RUNDC3B, FGF7, TLR4, DPEP1, FCGR2B, SLC39A4, HMGCS2, CYP2J2, TNFAIP6, PROK2, NAMPT, CXCL11, ANXA10, SLC10A2, CREB3L3, CDHR5, CXCL3, CMBL, UGT2B17, SOAT2, APOC3, SERPINE1, PRKG2, VNN2, PIM2, PDE4B, CLEC4E, AQP9, CLEC4A, VIL1, GBA3, ENPP7, BCL2A1, FPR2, CYP4F2, ACSF2, TLR8, MRO, DNASE1, MUC1, MOGAT2, AADAC, PLAU, IL6, HCAR3, DAB1, CHN2, MME, SERPINB9, SLC28A1, LILRA5, PRLR, PNLIPRP2, CSF3R, MMP9, SLC17A8, ABCB1, PAQR5, SI, GUCA2B, C5AR1, MNDA, SOCS3, SPP1, SLC7A9, ACE, GRAMD1C, CUBN, AKAP19, SLC6A19, SLC6A14, PTGS2, SLC1A1, NAAA, LY96, TDO2, NCF2, MAOA, TUBAL3, PHLPP2, SLC17A4, AKR1B10, ACE2, ICAM1, FBP1, CSTA, APOA4, CSF2RB, NAALADL1, SLC2A3, TMEM154, MZB1, TFPI2, HAPLN4, DHDH, SLC15A1, SLC5A12, PCK1, FGR, BCL6, MS4A1, DHRS11, PLA1A, ANKRD22, FMO1, HSD17B2, IL1R2, CXCL10, RAB17, ENPEP, CXCL2, IYD, STC1, GOLT1A, DUOXA2, CCR7, FABP6, XPNPEP2, CA2, PLAUR, MMP10, SNX10, CYP2B6, ISX, CDHR1, SLC28A2, IGSF9, PLA2G7, APOB, FLVCR1
